Source: Rummagene, which extracts columns of genes from supplementary tables. Genes are given as human symbols even where the study used another organism, and not in the table's order.

Genes (284): AASDHPPT, ABCE1, ABLIM1, ACSL1, ACTN1, ADAM28, ADH5, ADM, AKAP11, ALOX12, ALOX5, ALPL, ANPEP, ANXA3, AQP9, ARG1, ARHGEF3, ARL4C, ATF1, ATM, ATR, AZU1, B4GALT5, BACH2, BASP1, BCL11B, BCL2, BCL2A1, BCL6, BMI1, BMX, BPI, BTN3A2, BTN3A3, BUB3, C3AR1, C5AR1, CA4, CALM1, CAMP, CANX, CASP8AP2, CBLB, CCR7, CCT2, CD164, CD177, CD24, CD247, CD3E, CD7, CD81, CD9, CDA, CEACAM1, CEACAM6, CEACAM8, CEBPE, CHI3L1, CHIT1, CHORDC1, CKAP4, CLC, CLDND1, CLEC1B, CLEC2D, CLEC5A, CLU, CNOT8, CREBZF, CRISP3, CTNNAL1, CTSG, CTSW, CTSZ, CXCL1, CXCR1, CXCR2, CYP4F3, DDX3Y, DEFA1, DEFA4, DGKA, DHRS9, DHX15, DMTN, DYRK2, DYSF, EGR1, EIF1AX, EIF1AY, EIF2S3, ELANE, EML4, EPB42, F5, FAM47E, FCGR3B, FCMR, FKBP1B, FOXO3, FPR1, FUT4, G0S2, GADD45A, GCA, GMPR, GNG10, GNLY, GPR171, GRB10, GSN, GYG1, GZMA, GZMK, GZMM, H1-0, H2AC18, H2AC6, H2BC12L, H2BC21, H2BC5, H4C1, HBD, HBG1, HBQ1, HCAR3, HIPK3, HLA-DMA, HLTF, HLX, HP, HSP90AB1, HSPA8, HSPH1, IL10RA, IL1R1, IL1R2, IL1RN, IL2RB, IL7R, ILF3, IMPA2, INHBA, IRAK3, IRS2, ITGA2B, ITGA4, ITK, ITM2A, KAT6B, KCNJ15, KDM5D, KLRB1, KLRC1, KLRC4-KLRK1, KLRD1, KLRF1, KRIT1, LCK, LCN2, LEF1, LILRA2, LILRA3, LIMK2, LIN7A, LPAR6, LTF, MAL, MAPK14, MATR3, METAP2, MGAM, MICU2, MMP25, MMP8, MMP9, MPO, MPP1, MS4A1, MS4A3, MSRB1, MXD1, MYB, MYC, MYL9, NAMPT, NCF4, NDUFA5, NELL2, NFE2, NFIL3, NFKBIA, NIBAN1, NQO2, NR3C1, NUSAP1, ORM1, PADI4, PDGFC, PF4, PFKFB3, PGLYRP1, PHC2, PMS1, PNN, PPP1R15A, PPP1R2, PPP2R5C, PRF1, PRKACB, PRKD3, PRP4K, PRTN3, PSIP1, PTCH1, PTPN4, PTX3, PURA, PYGL, PYROXD1, QPCT, RAB13, RAB31, RASGRP1, RBM3, RBM5, REPS2, RETN, REV3L, RNASE2, RNASE3, RNF6, RPS4Y1, RRAGD, RRM2, S100A12, S100P, SACS, SELENBP1, SGPP1, SH2D1A, SIGLEC5, SKAP1, SLC22A4, SLC2A3, SLC4A1, SLC6A8, SLC7A6, SLPI, SMARCA5, SNCA, SP110, SPARC, SRSF7, STAT1, STAT4, TACSTD2, TALDO1, TCERG1, TCN1, TIA1, TIMP2, TLN1, TMED2, TMX1, TNFAIP6, TPM1, TRA2A, TRAF5, TREM1, TRIB1, TXK, TYMS, UGCG, UTRN, VNN1, VNN2, VSIG4, XCL1, XK, ZNF217, ZWINT, ZYX
Column: 41420_2020_376_MOESM5_ESM.xlsx-B_SAM_290_genes-Supplementary_Table_1B_Differential_expression_of_genes_in_PBMC_between_SARS_patients_and_healthy_individuals_from_SAM_analysis
Caption: suggests that our gene signatures from SARS-CoV may be applicable to COVID-19 patients (Fig. **1C**)  Supplementary Table 1

Paper: PMC7721861
